Paper: PMC5759888
Gene lists read by software from the paper's tables and supplementary files (Rummagene). Names were converted to human gene symbols, whatever the organism studied; row order is not kept.

Column: 12864_2017_4427_MOESM6_ESM.docx-0-Gene_Ontology
Caption: Among the 1**6**  Differentially expressed proteins with no annotated functions at H1d when compared to E19d in chicken embryos. (DOCX 32 kb)
Genes (27): SF3B1 MELTF TOMM70 PLG COMTD1 NHERF2 TOP1 EFHD1 SSB MANF CAPN11 COMMD6 HELZ2 COX7C GPD1L PRDX1 MYDGF MOGAT1 FBXL12 MRPL40 PABPC1 GFM1 KGD4 SLC26A5 PRMT5 XPNPEP3 SCUBE2

Column: 12864_2017_4427_MOESM9_ESM.docx-0-Gene_Ontology
Caption: not assigned to any known functions in both comparisons are shown in Additional file **9**  Differentially expressed proteins which were not assigned to any known functions at E19d when compared to E14d in chicken embryos. (DOCX 33 kb)
Genes (40): RCN2 CISD1 BPIFB2 TSR1 SPINK7 SCUBE2 LGALS2 NIT2 SYNCRIP PBDC1 MTTP ATG2B RBMX COL5A1 FSCN1 PFDN2 FAM222B NADK2 CHP1 COL12A1 NUCLEOLIN RSPRY1 NFU1 UBE4A WDR77 SLC25A13 NPEPL1 XPO7 GLB1 SRPRB TCERG1 SPINK5 SH3BGRL RADX NUMA1 SULT1C2 CDC50A CA5B A2M HPX

Column: 12864_2017_Article_4427.nxml--E19d_VS_E14d
Caption: (AKR1A1, GAPDH, LDHA, LDHB, and PGM2), and ribosome (RPL18A, RPL19, RPL7A, RPLP1, RPS2, and RPS**3**)  Center differentially expressed proteins at H1d when compared to E19d in chicken embryosLDHBGAPDHLDHAXDHPPATNT5C2PGM2AKR1A1RPL7ARPL19IMPDH2RPS3ARPLP1RPL18ARPS2
Genes (10): GGACT RHOT2 HMGCS1 PPP2R5A LECT2 FBXL12 DHRS7 ACAD11 FAAH HNMT

Column: 12864_2017_Article_4427.nxml--Unnamed_4
Genes (13): XPNPEP3 NDUFB1 FABP1 PPP6R3 DBI IGLL1 FKBP5 MCM4 CYP1A2 TEKT4 IYD XDH PAICS

Column: 12864_2017_Article_4427.nxml--Gene_Ontology
Genes (15): LDHB AKR1A1 IMPDH2 RPLP1 RPS2 XDH PGM2 GAPDH RPL19 PPAT RPS3A NT5C2 LDHA RPL18A RPL7A

Column: 12864_2017_4427_MOESM4_ESM.docx-0-Gene_Ontology
Caption: abundant hepatic proteins (125 downregulated and 168 upregulated) in the comparison of E19 with E1**4**  The overlapping of differentially expressed abundance proteins on both comparisons in chicken embryos. (DOCX 24 kb)
Genes (19): ACOX1 CROT HMGCS1 AGPAT3 PFKFB4 PGM2 AKR1D1 LDHA FBXL12 NT5C2 XPNPEP3 GPD1L MT-ATP8 HBA1 RSPRY1 CA2 AFP MOGAT1 BPIFB2

Column: 12864_2017_4427_MOESM4_ESM.docx-0-Gene_Ontology_1
Genes (24): CALR3 PSMD9 SYT1 IMPDH2 STRAP RPL7A ATP5PD MCM4 SLC25A20 PABPC1 SCUBE2 TPT1 MCM5 RPLP1 PCNA SCARB2 SPINK7 KGD4 SURF4 AKR1A1 GATM SSB ERP29 RBP4

Column: 12864_2017_4427_MOESM2_ESM.docx-0-Gene_Ontology
Caption: We identified **2**  Differentially expressed proteins at E19d when compared to E14d in chicken embryos. (DOCX 84 kb)
Genes (256): AGPAT3 PDIA4 ALB SUGT1 ACAD9 SCUBE2 CYP2U1 HRG ENOPH1 CCT2 PDCD4 ALDH9A1 CDC50A RPA1 NNT HPX PABPC1 MYH9 RSPRY1 GLB1 RBBP4 LECT2 SNRPB ATP5PB SLC2A9 HNRNPA1 PHB2 DNAJC13 PPM1K MAOA PSMD9 TCERG1 CALR3 EIF4H HMBS PARP1 RBMX ACOX1 MAT1A DDOST DHRS7 GSTM2 HSDL2 FBXL12 MOV10 SLC25A3 SLC25A1 GPD1L GPI NDUFS2 LMNB2 GC SLC4A4 RHOT2 TMED5 ARL1 SNRPG HSPA9 NADK2 VIM SNW1 SLC27A2 RPS7 BDH1 RPL31 ACAA2 HP1BP3 SLC25A20 EXOSC9 HPGDS AKAP9 GGACT COX4I1 ATG2B CTH SSB CRAT HMGB1 PPP2R5A HCCS CBR1 SURF4 MAPRE1 NDUFA9 CA2 NFU1 CCT6A DECR1 PGM1 NUMA1 FTH1 EEF1B2 TTR FABP5 XPO7 NDUFB6 STRAP GATM RADX RPS26 SDR16C5 TSR1 FAM222B CYP2D6 AKR1A1 PC BDH2 COL5A1 SH3BGRL MTTP FAAH PFDN2 RPL7A P4HB SLC25A6 FTCD ADD3 UBQLN1 GSTZ1 NPEPL1 PON2 USP10 PSMF1 UCHL5 DNAJC9 UBA3 BSG SQOR SYNCRIP HYOU1 NUCLEOLIN SCP2 ALDH8A1 CROT HSD17B11 CKAP4 TXNDC5 ETNPPL OXCT1 FN3K FADS6 TARDBP ALDOC CPT1A RPL24 AADACL2 FKBP8 PSAT1 HSD17B4 HMGCS1 SULT1C2 AMACR ADI1 TPM1 RCN2 AHSA1 AKR1D1 SUOX SERPINC1 GRB2 PGM2 MT-ATP8 ETFDH SULT1E1 FSCN1 ERP29 PGRMC1 LGALS2 KGD4 CMBL ABCA8 MCM4 FBP2 NPM1 PPP2R2A SLC25A13 SPINK5 NAA15 AK3 ACSL1 ALDH3A2 RNPEP CISD1 NPM3 PNPO CYB5R2 DUT SPINK7 SYT1 CSDE1 FKBP1A NT5C2 MRPS6 EHHADH AUH FETUB RPL27A RPL10A SRPRB MCM5 ANXA5 AFP LMAN1 PBDC1 COPA IMPDH2 DDX5 NIT2 SCARB2 HNRNPAB MOGAT1 PPID CHP1 PPIE CA5B MTARC1 LDHA XPNPEP3 RPLP1 PAH FUS ECI2 RPN2 GLUL PAPSS1 PTCD1 GRHPR PPIB DPYSL2 NT5C3B ABCB11 COL12A1 BPIFB2 RBP4 A2M RSL1D1 FKBP4 DDX17 FBP1 GPX1 UBE4A MRPS30 TPT1 HBA1 ALDH7A1 IGF2BP1 KMO CYP4V2 SFPQ EIF5 ATP5PD WDR77 AIFM2 PCNA FKBP10 HNMT

Column: 12864_2017_4427_MOESM5_ESM.docx-0-Gene_Ontology
Caption: were cellular component, cytoplasmic part, membrane-bounded organelle, and intracellular, and molecular function accounted for 1**5**  Differentially expressed proteins with no annotated functions at E19d when compared to E14d in chicken embryos. (DOCX 41 kb)
Genes (75): COL5A1 MCM4 SSB RSPRY1 TCERG1 SCUBE2 SUGT1 CCT2 PBDC1 EIF5 XPO7 NUCLEOLIN COL12A1 GPX1 FETUB PFDN2 EXOSC9 NUMA1 AIFM2 HNRNPAB NFU1 CSDE1 SCARB2 CA5B COPA FAM222B DNAJC9 LGALS2 PTCD1 CDC50A PSMD9 FSCN1 ATG2B SLC25A20 XPNPEP3 SPINK7 CHP1 TMED5 MTTP BPIFB2 SPINK5 GC AHSA1 WDR77 ADD3 ARL1 RCN2 CISD1 SERPINC1 TSR1 RBMX UBE4A SLC25A13 GLB1 SRPRB FKBP10 NIT2 PSMF1 SYNCRIP HPX EIF4H SFPQ UBA3 DNAJC13 HNRNPA1 RSL1D1 SH3BGRL PABPC1 SNW1 HSDL2 HRG SLC4A4 NPEPL1 A2M RADX

Column: 12864_2017_4427_MOESM3_ESM.docx-0-Gene_Ontology
Caption: We identified 29**3**  Differentially expressed proteins at H1d when compared to E19d in chicken embryos. (DOCX 68 kb)
Genes (113): GSTA3 POR HBE1 MIF COMTD1 SHMT1 RPS2 PLG NT5C2 RBP4 AKR1D1 DDT MT-ATP8 TGFBR2 XPNPEP3 ABAT APOA1 GFM1 MED24 LY86 EFHD1 HSPH1 CALR3 FTH1 MOGAT1 CAPN11 COMMD6 FABP1 HBA1 COX7C APOH AP3M1 STRAP RPL18A ROCK1 HPGD GATM ACOX1 HSPA5 CYP1A2 TEKT4 UQCRFS1 TOMM70 HMGCS1 PTER RPL7A HAL EEF2 CDV3 OGDH NHERF2 SCUBE2 ACSF2 ADSL ANPEP PSMD9 RPL19 CALR LDHA MRPL40 PRMT5 UGP2 PRDX1 RPLP1 PLOD1 ACSL5 SURF4 MCM4 NDUFB1 MCM5 PABPC1 XDH PFKFB4 RPS3A FABP2 IYD SYT1 MANF LDHB SF3B1 TOP1 PPAT HELZ2 KGD4 GLDC COL18A1 ERP29 GNE CA2 CYP3A5 GPD1L SULT1C3 SLC25A4 TPT1 MYDGF AKR1A1 ATP5PD DBI PGM2 HPD CYCS FBXL12 PCNA GYG1 FASN PPP6R3 FKBP5 IMPDH2 PAICS SSB SLC26A5 MELTF PSMD7
